Paper: PMC13393517
Source: Rummagene, which extracts columns of genes from supplementary tables. Genes are given as human symbols even where the study used another organism, and not in the table's order.

Column: CAS-9999-0-s002.xlsx-Table_S3-TABLE_S3_List_of_137_downregulated_DEGs_in_SAS_cells_transfected_with_siRNA_for_KRTAP2-3; CAS-9999-0-s002.xlsx-Table_S5-TABLE_S5_Correlation_of_137_downregulated_DEGs_with_KRTAP2-3_expression_in_tumor_tissues_from_HNSCC_patients; CAS-117-2752-s001.xlsx-Table_S3-TABLE_S3_List_of_137_downregulated_DEGs_in_SAS_cells_transfected_with_siRNA_for_KRTAP2-3; CAS-117-2752-s001.xlsx-Table_S5-TABLE_S5_Correlation_of_137_downregulated_DEGs_with_KRTAP2-3_expression_in_tumor_tissues_from_HNSCC_patients
Genes (115): FGF5, HBEGF, PFAS, IL6R, NT5E, TMEM200A, EFNB2, TXNDC12, TGFBR2, STT3B, IRS1, INPP5A, LIMK1, GALNT3, ADAM12, SRD5A1, THBS1, HMGA2, DYNLT3, NETO2, PCOLCE2, TIMP4, SEC23A, POPDC3, IL33R, PTP4A2, KLF6, MGLL, OSTM1, PKIA, HSD11B1, IL24, FST, CDK6, LOX, MYH15, ATAD3B, TMPRSS11E, FAM174C, SERPINB5, TMEM64, SRPK2, TNS4, STEAP1, CSF2, LTB, ANTXR2, TIMM17A, MMP1, ROR1, LPXN, CCDC86, ANKRD1, FHL1, ECSCR, KLHL4, GFPT2, PMAIP1, TLR4, TSPAN4, CPEB4, IL1A, SH3BGRL2, CYP2B6, FOXA2, CXCL1, ETV5, SGMS1, CHRNA1, LIG4, INHBA, CCL20, TSPAN5, DCBLD2, SERPINB2, PLEK2, RPL22L1, MMP3, G0S2, SLC25A20, PTX3, PIR, KRTAP2-3, MT1E, CHAC1, APLN, ZHX1, VIM, MT2A, EREG, ODC1, HTR7, CDH2, LAPTM5, CTNNAL1, GPD2, GLRX2, BLMH, CCDC70, SPRY2, YIF1B, TIMM23B, IARS1, RAB14, AK4, L3HYPDH, MTAP, DUSP6, KYNU, DUSP4, DUS1L, LYPLA1, DAW1, LAMB3, MLKL

Column: CAS-9999-0-s002.xlsx-Table_S3-Unnamed_1; CAS-117-2752-s001.xlsx-Table_S3-Unnamed_1
Genes (119): CCL20, PFAS, DAW1, MRPL30, MT2A, SGMS1, MLKL, POPDC3, MMP3, IL1A, GLRX2, FST, STT3B, DUS1L, LYPLA1, DUSP4, DYNLT3, CCDC70, OSTM1, TIMM23B, TSPAN5, CSF2, INPP5A, LOX, IL33R, NETO2, GALNT3, TSPAN4, TNS4, PIR, MT1E, BLMH, PLPP4, CCDC86, PSMA1, HMGA2, GPD2, HBEGF, IL24, MYH15, HSD11B1, PCOLCE2, TLR4, LIMK1, INHBA, RAB14, TIMM17A, SERPINB5, PMAIP1, THBS1, YIF1B, FOXA2, ZHX1, IRS1, TXNDC12, MMP1, TGFBR2, CDK6, PTP4A2, NT5E, CTNNAL1, KLHL4, SLC25A20, KYNU, MACF1, CHAC1, SRD5A1, SPRY2, LTB, ANKRD1, IARS1, KLF6, ANTXR2, IL6R, ECSCR, SH3BGRL2, CHRNA1, AK4, HTR7, INSYN2B, L3HYPDH, LIG4, SRPK2, LAPTM5, KRTAP2-3, FGF5, PLEK2, APLN, RPL22L1, CDH2, ODC1, STEAP1, PTX3, PKIA, ADAM12, SERPINB2, TMEM64, SEC23A, MGLL, EFNB2, VIM, DCBLD2, TMPRSS11E, CXCL1, DUSP6, TIMP4, LPXN, ETV5, G0S2, EREG, GFPT2, CYP2B6, MTAP, ATAD3B, LAMB3, TMEM200A, ROR1, FHL1, CPEB4

Column: CAS-9999-0-s002.xlsx-Table_S5-Unnamed_1; CAS-117-2752-s001.xlsx-Table_S5-Unnamed_1
Genes (120): STT3B, MYH15, CCL20, KLF6, ODC1, GFPT2, IL24, SLC25A20, ANKRD1, PSMA1, SGMS1, DYNLT3, LTB, INPP5A, ATAD3B, EREG, CPEB4, IL33R, TSPAN5, KLHL4, HTR7, ADAM12, SH3BGRL2, ZHX1, SERPINB2, DAW1, FHL1, YIF1B, TIMM23B, TIMM17A, ECSCR, PTX3, TMPRSS11E, MGLL, LAPTM5, NETO2, SRD5A1, CCDC86, VIM, TSPAN4, SEC23A, FST, CDH2, EFNB2, CDK6, IARS1, LYPLA1, TGFBR2, KRTAP2-3, MACF1, MTAP, PKIA, L3HYPDH, PLEK2, LPXN, PLPP4, MMP3, OSTM1, ROR1, LAMB3, BLMH, MT1E, CHRNA1, LOX, IRS1, CTNNAL1, HMGA2, MT2A, TIMP4, GALNT3, SERPINB5, STEAP1, CCDC70, HSD11B1, LIMK1, TNS4, THBS1, MLKL, NT5E, DUS1L, RAB14, ETV5, CYP2B6, ANTXR2, LIG4, PCOLCE2, CXCL1, CXCL8, PTP4A2, INSYN2B, AK4, TXNDC12, TMEM200A, TLR4, IL1A, G0S2, PMAIP1, SPRY2, PIR, CSF2, SRPK2, APLN, MRPL30, GPD2, POPDC3, FGF5, DCBLD2, DUSP6, TMEM64, FOXA2, DUSP4, RPL22L1, MMP1, INHBA, IL6R, GLRX2, PFAS, KYNU, HBEGF, CHAC1

Column: CAS-9999-0-s002.xlsx-Table_S6-TABLE_S6_Hazard_ratio_scores_and_log_ranks_P_values_of_54_identified_genes_determined_by_KM-plotter_analysis; CAS-117-2752-s001.xlsx-Table_S6-TABLE_S6_Hazard_ratio_scores_and_log_ranks_P_values_of_54_identified_genes_determined_by_KM-plotter_analysis
Genes (52): SEC23A, IL24, CDH2, ANTXR2, EREG, CXCL1, MT2A, POPDC3, IL1A, KLHL4, THBS1, DUSP4, HBEGF, MGLL, ADAM12, PTX3, MT1E, MMP3, SERPINB2, LIG4, KRTAP2-3, SERPINB5, FST, IRS1, ROR1, VIM, INHBA, GFPT2, MTAP, NT5E, MMP1, OSTM1, LAMB3, DUSP6, G0S2, TNS4, ANKRD1, DCBLD2, CHRNA1, HMGA2, CSF2, IL33R, KLF6, FGF5, APLN, TGFBR2, TSPAN5, PLEK2, EFNB2, HTR7, CDK6, TSPAN4

Column: CAS-9999-0-s002.xlsx-Table_S6-Unnamed_1; CAS-117-2752-s001.xlsx-Table_S6-Unnamed_1
Genes (54): CHRNA1, CXCL1, IL33R, MMP3, CDH2, G0S2, SEC23A, OSTM1, MTAP, KRTAP2-3, MMP1, APLN, ANTXR2, CSF2, VIM, FGF5, NT5E, DCBLD2, ANKRD1, MT2A, KLHL4, MT1E, THBS1, ROR1, IL24, TSPAN5, ADAM12, SERPINB2, LIG4, HTR7, EFNB2, IRS1, SERPINB5, CDK6, DUSP4, HBEGF, EREG, KLF6, INHBA, IL1A, POPDC3, LAMB3, FST, GFPT2, PTX3, DUSP6, CXCL8, PLPP4, TSPAN4, PLEK2, MGLL, TGFBR2, HMGA2, TNS4

Column: CAS-9999-0-s002.xlsx-Table_S7-TABLE_S7_Expression_of_21_identified_genes_in_tumor_and_normal_tissues_of_HNSCC_patients; CAS-117-2752-s001.xlsx-Table_S7-TABLE_S7_Expression_of_21_identified_genes_in_tumor_and_normal_tissues_of_HNSCC_patients
Genes (20): HMGA2, HBEGF, NT5E, PLEK2, OSTM1, FST, PTX3, FGF5, CXCL1, LAMB3, MT2A, TSPAN5, EFNB2, THBS1, CSF2, INHBA, ANKRD1, DUSP6, POPDC3, HTR7

Column: CAS-9999-0-s002.xlsx-Table_S7-Unnamed_1; CAS-117-2752-s001.xlsx-Table_S7-Unnamed_1
Genes (21): LAMB3, MT2A, ANKRD1, FST, DUSP6, NT5E, HTR7, PTX3, POPDC3, PLEK2, EFNB2, INHBA, CXCL1, HBEGF, OSTM1, CSF2, THBS1, CXCL8, HMGA2, TSPAN5, FGF5

Column: CAS-9999-0-s002.xlsx-Table_S8-TABLE_S8_GSEA_of_KRAS_signaling_upregulation_gene_signatures_in_TCGA-HNSCC_cohorts_with_high_and_low_expression_of_5_identified_genes; CAS-9999-0-s002.xlsx-Table_S8-Unnamed_1; CAS-117-2752-s001.xlsx-Table_S8-TABLE_S8_GSEA_of_KRAS_signaling_upregulation_gene_signatures_in_TCGA-HNSCC_cohorts_with_high_and_low_expression_of_5_identified_genes; CAS-117-2752-s001.xlsx-Table_S8-Unnamed_1
Genes (5): HTR7, FGF5, CSF2, HMGA2, INHBA

Column: CAS-9999-0-s002.xlsx-Table_S9-TABLE_S9_List_of_107_DEGs_downregulated_in_SAS_cells_upon_KRTAP2-3_knockout_or_knockdown; CAS-117-2752-s001.xlsx-Table_S9-TABLE_S9_List_of_107_DEGs_downregulated_in_SAS_cells_upon_KRTAP2-3_knockout_or_knockdown
Genes (100): PCOLCE2, LAMB3, NGF, MT2A, TMEM158, CYP27B1, MMP3, CCND1, CENPV, FGF5, IL32, SERPINE2, MALL, PRKD3, SRD5A1, ABTB2, KRT81, TNFAIP3, IL24, GATA6, PALM2AKAP2, CDH4, SPRY2, PLAUR, KLF6, ARHGDIB, ZBED2, MCAM, RBMS2, PODXL, SH3KBP1, AFAP1L1, H4C11, FOSL1, TMEM156, CCND2, GFPT2, RAB31, KYNU, NTF3, ATP6V0B, TARS1, PPARG, FOXA2, RAC2, VIM, MGLL, DUSP4, FRMD5, LHX1, AGR2, SH3BGRL2, ANKRD1, KRTAP2-3, CD320, HSD11B1, CSPG4, SKP2, RASSF8, CMBL, FHOD3, S1PR3, NT5E, IL33R, ITGB5, ETV4, LAPTM5, APLN, SHISA2, ANTXR2, FLNB, CCDC70, PDE9A, TAGLN3, CNN3, TMEM200A, TSPAN2, CTNNAL1, ACTA2, MMP1, TIMP4, DAW1, CLMB, LPXN, TSPAN4, SH2D2A, PKIB, HAUS7, INSYN2B, HPCAL1, PTGER4, LCK, CDH2, IL11, EHD4, TNFRSF19, MT1E, KIAA1549L, LIFR, H3C3

Column: CAS-9999-0-s002.xlsx-Table_S9-Unnamed_1; CAS-117-2752-s001.xlsx-Table_S9-Unnamed_1
Genes (99): NGF, CD320, CENPV, VIM, RBMS2, TNFAIP3, IL32, SH3KBP1, CLMB, TMEM156, CTNNAL1, NTF3, TMEM200A, MGLL, PODXL, CDH2, FHOD3, PCOLCE2, ATP6V0B, KRT81, ZBED2, FGF5, CDH4, KYNU, LAPTM5, PDE9A, H4C11, ANKRD1, GFPT2, TAGLN3, LHX1, SH2D2A, TARS1, CMBL, MT2A, PLAUR, CCDC70, MMP3, TNFRSF19, DUSP4, S1PR3, CNN3, TMEM158, TSPAN4, FOSL1, RASSF8, ACTA2, CCND1, ITGB5, KIAA1549L, LCK, ARHGDIB, KRTAP2-3, LPXN, AFAP1L1, APLN, PTGER4, TIMP4, INSYN2B, SH3BGRL2, SPRY2, HPCAL1, MALL, ABTB2, IL24, DAW1, NT5E, MCAM, MT1E, HSD11B1, TSPAN2, EHD4, SERPINE2, IL33R, PRKD3, SRD5A1, SKP2, FLNB, KLF6, PPARG, CYP27B1, LAMB3, FRMD5, LIFR, HAUS7, GATA6, CSPG4, H2BC10, CCND2, ETV4, MMP1, ANTXR2, AGR2, RAC2, RAB31, IL11, PKIB, SHISA2, FOXA2

Column: CAS-9999-0-s002.xlsx-Table_S10-Unnamed_1; CAS-117-2752-s001.xlsx-Table_S10-Unnamed_1
Genes (9): PPARG, FOXA2, GATA6, TF, ETV4, ZBED2, FOSL1, LHX1, KLF6
